Paper: PMC9909238
Gene lists read by software from the paper's tables and supplementary files (Rummagene). Names were converted to human gene symbols, whatever the organism studied; row order is not kept.

Column: Table_1.xlsx-Sheet1-Table_S1_Differential_Expression_Genes_between_AD_and_ND_sample_in_GSE33000
Caption: Differentially expressed genes between AD and ND samples in GSE33000  Click here for additional data file
Genes (293): A4GALT, ACTN2, ACTR3B, ADAMTS9, ADCYAP1, ADTRP, AEBP1, ALOX5AP, ALX3, ANGPT2, ANGPTL4, ANXA2, APOD, APOLD1, ARPP19, ATCAY, ATOH8, ATP6V1A, ATP6V1B2, ATP8A2, B3GALT2, B4GALT6, BAG3, BEX1, BEX5, C11orf87, C1QA, C1QB, C1QC, C1QL3, C1orf162, C2orf80, C3AR1, C3orf80, C7, CA10, CALB1, CAMK4, CAP2, CARTPT, CCL2, CD14, CD163, CD93, CDH13, CDH8, CDK5R2, CDKN1A, CEBPD, CHGB, CHI3L1, CHST3, CIDEA, CIRBP, CKMT1B, CLEC17A, CLEC2B, CLIC1, CNKSR2, CNN2, COL8A1, COL8A2, CORT, CPVL, CREG2, CRH, CRHBP, CRYM, CXCL1, DCLK1, DDIT4, DDIT4L, DDN, DDX3Y, DEFB1, DIRAS2, DLX1, DMXL2, DSP, DYNC1I1, EGR1, EGR2, EGR3, ELMOD1, EMP1, EMP3, ENC1, ENSA, EPB41L3, ERICH3, F13A1, FAM107A, FAM20A, FAM234B, FBLN7, FBXO16, FCGBP, FCGR2A, FKBP5, FMOD, FNDC9, FOXC1, FPR1, FREM3, FRMPD2, FRMPD4, GABRA1, GABRA5, GABRG2, GAD2, GADD45B, GAP43, GBP2, GFAP, GJA1, GJA4, GLRB, GNG2, GNG3, GOT1, GPR158, GPR4, GPRASP1, GUCY1B1, HILPDA, HPRT1, HSD11B2, HSPA1A, HSPB1, HSPB3, IER3, IFI30, IFITM1, IGF1, IL18, IL18R1, IL1R2, IL4R, IL6, ITGA5, ITPKB, JPT1, KCNJ3, KCNK1, KCNV1, KDM5D, KHDRBS2, KIFAP3, KLF15, KRT5, LAMP5, LAT2, LCP1, LDB2, LILRA2, LILRB3, LRATD1, LRP10, LRRC32, LRRTM1, LYRM9, LYZ, MAFF, MAL2, MAP2K1, MCEMP1, MCHR2, MGP, MIA, MID1IP1, MLLT11, MLPH, MOAP1, MRC1, MS4A14, MS4A7, MSX1, MT1A, MT1M, NAP1L5, NCALD, NEFL, NEK2, NELL1, NELL2, NETO2, NEUROD6, NFE2, NFKBIA, NLK, NMS, NMU, NRN1, NRSN1, NSG1, NUPR1, OLFM3, PAK3, PCDH8, PCK1, PCP4, PCP4L1, PDLIM1, PIRT, PLA1A, PLK2, PLPPR4, PPBP, PPEF1, PRDM6, PRELP, PRMT8, PTGDS, PVALB, PYGL, RAB20, RBM3, RGS1, RGS7, RHBDF2, RIIAD1, RIT2, RNASE2, ROBO2, RPS4Y1, RTN1, S100A10, S100A11, S100A12, S100A8, S100A9, SCG2, SCG5, SCIN, SCN3B, SELL, SERPINA5, SERPINI1, SERTM1, SH3GL2, SLC10A4, SLC16A9, SLC32A1, SLC39A12, SLC4A10, SLC52A3, SLC60A1, SLC6A20, SLN, SMIM43, SNAP91, SOWAHB, SPP1, SPTLC3, SRGN, SST, STAT4, STMN2, STYK1, SV2B, SVOP, SYT1, TAAR9, TAC3, TAFA1, TBC1D9, TBX15, TIMP1, TLR2, TMEFF1, TMPRSS5, TMSB4Y, TOMM20, TRIP10, TUBB2A, TUBB6, TXNIP, TYROBP, UBE2V2, UCHL1, VCAM1, VGF, VIM, VIP, VNN2, VSIG4, VSNL1, VWC2, YBX3, YWHAH, ZCCHC12, ZFP36L1, ZIC1

Column: fneur-13-1064639.nxml--Unnamed_0
Caption: In this study, we searched the DrugBank database for drugs targeting seven cuproptosis genes (**Table 1**)  Drugs targeting these seven hub genes obtained from the DrugBank databaseIFI30A4GALTALOX5APCLIC1LYZPLA1APYGL
Genes (7): A4GALT, ALOX5AP, CLIC1, IFI30, LYZ, PLA1A, PYGL
